Paper: PMC5958096
Gene lists read by software from the paper's tables and supplementary files (Rummagene). Names were converted to human gene symbols, whatever the organism studied; row order is not kept.

Column: 41467_2018_4398_MOESM5_ESM.xlsx-Sheet1-Unnamed_4
Caption: no appreciable attenuation of test statistic observed at any of the loci (Supplementary Data **4**)  Supplementary Data 4
Genes (22): BRCA1, CCNJ, DCAF4, EIF4E, EIF4EBP1, GNRH1, H1-10, HELQ, JHY, LIN28B, MCM8, NKX2-1, PTPRD, RAD21, RXRG, SATB2, THOC1, TMEM38B, UIMC1, ZAR1, ZCCHC2, ZFHX4

Column: 41467_2018_4398_MOESM9_ESM.xlsx-Sheet1-Unnamed_3
Caption: focused enrichment analyses on the three components of the HPG-axis (Supplementary Data 7 and **8**)  Supplementary Data 8
Genes (1920): A3GALT2, A4GNT, AACS, AASDH, ABCA7, ABCB4, ABCC6, ABCF2, ABHD12, ABHD4, ABLIM3, ABO, ABRACL, ACAD9, ACADVL, ACAP2, ACCS, ACOT1, ACOT13, ACOT2, ACOT4, ACOX3, ACP6, ACTMAP, ACTR8, ACYP2, ADA2, ADAD2, ADAM22, ADAM32, ADAMTS13, ADAMTS14, ADAMTS18, ADAT1, ADAT2, ADD3, ADHFE1, ADORA2B, ADSS1, AEN, AFG2B, AGA, AGAP4, AGAP6, AGAP9, AGER, AGR2, AHI1, AIFM2, AIFM3, AIM2, AK3, AK8, AK9, AKAP11, AKAP3, AKR1B15, AKR1C1, AKR1C3, AKR7A3, ALDH16A1, ALDH3B1, ALDH8A1, ALDH9A1, ALG8, ALLC, ALOX15, ALS2CL, AMACR, AMDHD1, AMH, AMT, ANAPC13, ANAPC4, ANGEL2, ANGPTL5, ANKK1, ANKMY1, ANKRD18B, ANKRD35, ANKRD36B, ANKRD65, ANO5, ANO7, ANXA3, ANXA5, ANXA6, AP1M1, AP3B2, AP3S2, APAF1, APBB1IP, APC2, APIP, APOBEC3G, APOL2, APOL4, APTX, AQP11, AQP4, ARHGAP1, ARHGAP8, ARHGAP9, ARHGEF19, ARHGEF35, ARHGEF39, ARHGEF7, ARL14EP, ARL16, ARL17A, ARL17B, ARMC2, ARMS2, ARPC5L, ARSA, ART3, ART5, AS3MT, ASAH2, ASAH2B, ASB4, ASB5, ASCL5, ASNSD1, ASPA, ASPH, ATAD3B, ATAD3C, ATG10, ATG16L1, ATG4B, ATG7, ATIC, ATL2, ATN1, ATP10D, ATP13A4, ATP23, ATP5IF1, ATP5MC1, ATP5MC2, ATP5MC3, ATP5MJ, ATP6V0E2, ATP6V1E2, ATP6V1G2, ATP7B, ATRAID, ATXN3, ATXN7L2, AVEN, AXDND1, B4GALNT3, B4GALT7, BAG6, BAK1, BARD1, BARX2, BBS2, BCL2L13, BCO2, BDH2, BEGAIN, BEND6, BEST3, BET1L, BHLHA15, BHMT, BHMT2, BIN3, BIRC3, BKGD, BLOC1S2, BLTP3A, BMPR1A, BORCS7, BORCS8, BPHL, BPI, BPIFB4, BRD3, BRICD5, BSG, BSND, BTBD16, BTN2A2, BTN3A1, BTN3A2, BTNL3, C12orf60, C14orf39, C15orf40, C17orf75, C19orf33, C19orf44, C1GALT1, C1QL3, C1QL4, C1QTNF6, C1QTNF9, C1orf159, C1orf174, C1orf50, C4A, C4BPA, C6orf15, C6orf163, CA10, CA8, CABCOCO1, CACFD1, CACNG8, CALHM2, CALHM6, CALML6, CAMLG, CAPN2, CAPN8, CAPN9, CAPRIN2, CARD11, CARD19, CARMIL3, CARS2, CASP7, CASP9, CAST, CATSPER2, CBLN1, CBLN3, CBS, CBY1, CCDC116, CCDC122, CCDC125, CCDC13, CCDC154, CCDC158, CCDC163, CCDC167, CCDC169, CCDC171, CCDC174, CCDC175, CCDC180, CCDC181, CCDC32, CCDC38, CCDC40, CCDC50, CCDC57, CCDC66, CCDC7, CCDC74A, CCDC74B, CCDC77, CCDC82, CCDC88B, CCHCR1, CCL24, CCNA2, CCNT2, CCT3, CCT8, CCZ1, CCZ1B, CD151, CD22, CD2AP, CD320, CD59, CD6, CDC16, CDC25A, CDC26, CDCA3, CDH4, CDK10, CDK20, CDK3, CDO1, CDPF1, CDRT4, CDT1, CDV3, CEACAM19, CENPM, CENPN, CENPP, CENPQ, CENPV, CEP104, CEP192, CEP290, CEP44, CEP68, CEP89, CERS2, CERS5, CES1, CFAP119, CFAP251, CFAP410, CFAP43, CFAP57, CFAP70, CFAP74, CFHR3, CGGBP1, CHAF1A, CHCHD2, CHD1L, CHID1, CHKB, CHN2, CHPT1, CHRNA5, CHRNB1, CHRNE, CHST13, CHST9, CHURC1, CIAO3, CIB1, CIB2, CIBAR2, CIMIP2A, CIMIP6, CIROZ, CKAP2, CLBA1, CLCC1, CLCNKA, CLCNKB, CLDN15, CLDN3, CLDN4, CLEC12A, CLEC18A, CLEC18C, CLEC4F, CLHC1, CLIC6, CLMP, CLN5, CLUL1, CLXN, CLYBL, CNGA1, CNKSR1, CNNM1, COA6, COA8, COL24A1, COL26A1, COL28A1, COL6A1, COLEC11, COPA, COPS9, COQ5, COQ8A, CORO7, COTL1, COX11, CPA5, CPE, CPLX1, CPNE1, CPQ, CPSF1, CPT1B, CPT1C, CPXM2, CPZ, CRACR2B, CRELD1, CRIPT, CRIPTO, CRISPLD1, CROCC, CRYBB2, CRYGN, CRYZ, CSGALNACT1, CSGALNACT2, CSTB, CTIF, CTSB, CTSF, CTSH, CTSK, CTSS, CTSW, CTU2, CUL7, CWC15, CWC25, CWF19L1, CYBC1, CYBRD1, CYP2A6, CYP2A7, CYP2D6, CYP2D7, CYP2E1, CYP2W1, CYP4F11, CYP4F3, CYP4V2, D2HGDH, DAAM1, DAB1, DAB2IP, DAD1, DAGLB, DBF4B, DBNDD1, DCBLD2, DCDC2, DCP2, DCT, DCXR, DDHD2, DDO, DDT, DDX1, DDX11, DDX31, DDX51, DDX55, DDX59, DECR2, DENND2D, DENND4A, DFFB, DGCR2, DGCR6, DGKQ, DHFR, DHODH, DHRS1, DHRS11, DHRS4L2, DHX34, DISC1, DISP2, DKKL1, DLD, DLG5, DMTN, DMXL2, DNA2, DNAAF1, DNAAF5, DNAH11, DNAH2, DNAH5, DNAH7, DNAI2, DNAI4, DNAJC15, DNAJC18, DNAJC30, DNAL4, DNALI1, DNLZ, DNM1, DNMBP, DNTTIP1, DPH1, DPY19L2, DPYSL4, DRAM2, DRC2, DRC8, DRG2, DRICH1, DSCC1, DSG2, DTD1, DUS3L, DYNC2I1, DYNLT2B, DZANK1, EBF3, EBPL, ECE2, ECHDC3, ECI2, ECRG4, EEF1AKMT2, EEF1AKMT3, EEIG2, EFCAB13, EFHB, EFHD2, EGF, EIF2A, EIF2AK1, EIF2AK4, EIF5A, ELAC2, ELOVL7, ELP1, ELP2, ELP3, EMC1, EMC9, EMP2, ENDOG, ENGASE, ENOSF1, ENTPD5, ENTREP1, EPB41L4A, EPCAM, EPG5, EPHX2, ERAP1, ERAP2, ERCC1, ERCC3, ERCC6L2, ERMAP, ERMARD, ERP27, ERV3-1, ESPNL, ETFDH, ETHE1, ETV7, EVI5L, EXO5, EXOC2, EXOC3, EXOG, EXOSC6, EXT2, FAAP24, FABP1, FAH, FAHD1, FAM114A1, FAM131C, FAM153A, FAM184A, FAM20B, FAM221A, FAM227A, FAM227B, FAM228A, FAM228B, FAM229B, FAM3B, FAM47E, FARP2, FAXC, FBF1, FBLL1, FBP1, FBXO27, FBXO36, FBXO41, FBXO42, FCRLB, FFAR1, FGF17, FHAD1, FIGN, FIGNL1, FIS1, FITM2, FKRP, FLACC1, FLCN, FLG, FLT3, FLYWCH1, FMO3, FN3KRP, FOXD4L1, FOXN2, FOXP2, FOXRED1, FOXRED2, FRA10AC1, FREM1, FRRS1L, FTCD, FTCDNL1, FTO, FTSJ3, FUT2, FXYD2, G3BP2, G6PC2, GAA, GAL3ST2, GALNT10, GALNT3, GALNT6, GALNT8, GAPVD1, GAR1, GATAD1, GATC, GATD1, GBP3, GBP7, GCC2, GCDH, GCK, GCLM, GCNT2, GDA, GDI2, GEMIN7, GEN1, GET1, GFM1, GFPT2, GFRA2, GFRA3, GGCX, GGH, GHITM, GHRL, GJB5, GJD2, GLIPR1L2, GLIS1, GLO1, GLOD4, GLRX5, GLTP, GNB1L, GNB3, GNG10, GNL3, GNLY, GNMT, GNPAT, GOLGA6L10, GOLGA6L4, GOLGA8N, GOLGA8O, GORAB, GOSR1, GP6, GPALPP1, GPATCH1, GPBAR1, GPD1L, GPNMB, GPR108, GPR17, GPR180, GPR35, GPX4, GPX7, GRAMD1A, GREM1, GRHPR, GRID1, GRIN3A, GRIN3B, GRK3, GRK4, GRWD1, GSDME, GSKIP, GSTM3, GSTM4, GSTM5, GSTO2, GSTP1, GSTT1, GSTT2, GSTT2B, GSTZ1, GTF2A1L, GTF2H4, GTF2H5, GTPBP10, GTSF1, GUCA1B, GUCA1C, GUF1, GXYLT2, H1-7, H3-3A, HAAO, HACE1, HAGH, HAPLN4, HAUS4, HBS1L, HDAC10, HEATR3, HEBP1, HEBP2, HELLS, HEPHL1, HEXB, HFE, HIBCH, HLA-A, HLA-B, HLA-C, HLA-DOB, HLA-DQA1, HLA-DQA2, HLA-DQB1, HLA-DQB2, HLA-DRB1, HLA-DRB5, HLTF, HMBS, HMG20A, HMGN4, HNRNPUL1, HPCAL4, HPR, HPX, HRAS, HRNR, HSD17B12, HSD17B13, HSD17B14, HSD17B8, HSD3B7, HSPB7, HTATIP2, HTR1F, HTR5A, HTRA1, HYAL3, ICAM3, IDNK, IFI27L2, IFNLR1, IFRD1, IFT122, IFT140, IFT38, IFT74, IGFL2, IGHMBP2, IGSF22, IGSF8, IGSF9B, IKBIP, IL17RA, IL17RC, IL17RE, IL18R1, IL21R, IL33R, IL4, IL7, IMPA2, ING5, INO80E, INPP1, INPP5B, INPP5E, INTS1, INTS8, INVS, IP6K2, IPPK, IQCB1, IQCN, IQGAP1, IQSEC3, IQUB, IRAK1BP1, IRX4, ITGB3BP, ITGB6, ITGBL1, ITIH4, ITPA, ITPR3, ITPRID1, ITPRIPL1, JAKMIP3, KANSL1, KANSL2, KAT8, KCNA6, KCNIP3, KCNK2, KCNN3, KCNN4, KCTD15, KCTD21, KDSR, KHDC1L, KHK, KHNYN, KIAA1143, KIAA1586, KIF16B, KIF25, KIF3A, KIF6, KIFC2, KLHDC4, KLHDC7A, KLHL36, KLK10, KLK6, KLKB1, KLRC1, KLRC2, KLRC4, KLRG1, KNOP1, KNSTRN, KRI1, KRT23, KRT32, KRT39, KRT40, KRTAP5-9, KYAT3, L1TD1, L3HYPDH, L3MBTL3, LACTB2, LAMC2, LAMTOR3, LARS1, LARS2, LASP1NB, LCA5L, LCLAT1, LCN12, LDAH, LDHAL6A, LDHC, LEFTY1, LEKR1, LGALS1, LGALS3, LHCGR, LIAT1, LIG3, LIMD1, LIME1, LIN28B, LINS1, LIPT1, LLPH, LMF2, LNP1, LNPK, LONP1, LOXL1, LPIN1, LPIN3, LRCOL1, LRGUK, LRIT3, LRMDA, LRP2BP, LRPAP1, LRPPRC, LRRC19, LRRC2, LRRC23, LRRC27, LRRC28, LRRC37A, LRRC37A2, LRRC43, LRRC46, LRRC56, LRRC57, LRRC61, LRRFIP1, LRRIQ3, LRWD1, LSG1, LSM7, LSMEM1, LSS, LTB4R, LTBR, LTF, LY6G5B, LY6G5C, LY6H, LY75, LYG1, LYNX1, LYRM2, LYSMD4, LZTR1, MADD, MAEA, MAEL, MAG, MAN2B2, MAN2C1, MAP1LC3A, MAP2K5, MAP3K10, MAP3K11, MAP3K21, MAP3K4, MAP9, MAPDA, MAPK12, MAPK13, MARK3, MARK4, MARVELD1, MASTL, MBLAC1, MC1R, MCC, MCCC2, MCF2L2, MCFD2, MCM3AP, MCM8, MCOLN2, MCOLN3, MCUR1, MDGA1, MDH1B, MED24, MED28, MED31, MEIOB, MET, METTL18, METTL26, METTL27, METTL2B, MGAM, MGMT, MGRN1, MGST2, MGST3, MICA, MIDEAS, MIF, MKNK1, MKRN2, MLC1, MLKL, MLST8, MMP16, MMP23B, MMP24OS, MMUT, MOGS, MORN1, MORN4, MPHOSPH6, MPPE1, MPZL3, MRAP2, MRC1, MRE11, MRI1, MRM1, MRM2, MRNIP, MROH2B, MROH6, MROH7, MRPL14, MRPL18, MRPL19, MRPL20, MRPL21, MRPL34, MRPL35, MRPL39, MRPL43, MRPL48, MRPL51, MRPL54, MRPS10, MRPS21, MRPS7, MRPS9, MRS2, MS4A14, MS4A15, MS4A8, MSH3, MSH4, MSLN, MT1E, MTERF4, MTG1, MTHFD1, MTHFSD, MTMR3, MTNAP1, MTRF1L, MUC20, MUC4, MVB12A, MXD3, MXRA7, MYADML2, MYH3, MYL5, MYLK4, MYO15A, MYO3B, MYO5C, MYOM2, MYRFL, MZT2A, NAA38, NAA60, NAAA, NAALAD2, NADSYN1, NAGA, NALCN, NAPG, NAPRT, NARF, NARS2, NAT8, NAXE, NBPF3, NCKIPSD, NCLN, NDE1, NDUFA10, NDUFA3, NDUFAF6, NDUFC2, NDUFS5, NDUFV1, NDUFV3, NEIL2, NEK1, NEK5, NELFB, NEU4, NFX1, NINJ1, NIPAL1, NIPSNAP3A, NIT2, NKAIN1, NKAIN4, NKD2, NKX2-5, NLRC3, NLRP2, NME1, NME1-NME2, NME4, NME7, NMRAL1, NMRK1, NMT1, NOB1, NOC3L, NOL6, NOS2, NOTUM, NPFFR1, NPHP3, NPIPA1, NPIPA5, NPIPB7, NPIPB8, NPLOC4, NPRL3, NQO2, NRG4, NSA2, NSFL1C, NSUN2, NSUN6, NSUN7, NT5C3A, NT5C3B, NT5DC3, NTAQ1, NTPCR, NTRK3, NUCB2, NUDCD3, NUDT13, NUDT14, NUDT18, NUDT2, NUDT7, NUP107, NUP42, NUP43, NUP54, NUP85, NUPR2, NUSAP1, NUTM2B, NUTM2E, NWD2, OAZ3, OBP2A, OCEL1, ODAD1, ODF2L, OGFOD3, OGFR, OLFM2, OMA1, OR13C5, OR2AE1, OR2B8, OR2L13, OR2L2, OR2L3, OR51E1, OR52N2, OR52N4, OR5K2, OR7D2, ORMDL1, ORMDL3, OSBPL7, OSCP1, OSGEP, OTOS, OTUD3, OVGP1, OXER1, P2RX6, P3H3, P4HTM, PAAF1, PACC1, PAQR6, PARP2, PASK, PAX8, PCBP3, PCDHA10, PCDHA2, PCDHA9, PCDHB10, PCDHB11, PCDHB12, PCDHB16, PCDHB2, PCDHB8, PCDHB9, PCGF3, PCM1, PCMTD2, PCNX1, PCP2, PCSK4, PCYOX1L, PDCD5, PDCD6IP, PDE2A, PDHB, PDHX, PDK2, PDPK1, PDZD7, PDZD8, PEAK1, PEBP4, PEPD, PEX5, PEX6, PEX7, PGAP3, PGAP6, PGGHG, PGM2, PGP, PHACTR1, PHACTR4, PHLDB3, PHOSPHO2, PHYHD1, PI4KA, PIGB, PIGF, PIGN, PIGP, PIGX, PIGZ, PIK3AP1, PILRA, PILRB, PITRM1, PIWIL1, PIWIL2, PLA2G4C, PLA2G6, PLAAT3, PLD2, PLD5, PLEC, PLEKHA1, PLEKHA7, PLEKHH2, PLGRKT, PLPP2, PLPP7, PLSCR2, PM20D1, PMS2, PNKD, PNLDC1, PNMA8A, PNPLA2, PNPLA7, PNPLA8, PNPO, PNRC2, POFUT3, POFUT4, POGLUT3, POLA2, POLDIP2, POLI, POLM, POLR1A, POLR1B, POLR1D, POLR1F, POLR1H, POLR2E, POLR2J2, POMT1, POMT2, POMZP3, PON1, PON3, POPDC2, POTEF, POU2F3, POU5F1, PPA1, PPA2, PPCDC, PPFIA1, PPFIA3, PPIE, PPIL2, PPIL3, PPM1A, PPM1M, PPP1R21, PPP2R5E, PPP3CC, PPWD1, PRDM5, PRELID3A, PRH2, PRICKLE4, PRKD2, PRMT7, PROCA1, PROSER3, PROZ, PRPF4, PRPH2, PRPSAP1, PRPSAP2, PRR12, PRR4, PRSS16, PRSS33, PRSS37, PRSS51, PSMB7, PSMB8, PSMC5, PSMD13, PSMF1, PSMG2, PSMG4, PSORS1C1, PSORS1C2, PSPH, PSRC1, PTGDR, PTGDS, PTGR1, PTGR2, PTPRCAP, PYCR1, PYROXD1, PYROXD2, QPRT, QRICH1, QRSL1, QTGAL, RAB15, RAB24, RAB29, RAB40C, RAB6C, RABL2A, RAD17, RAD51C, RALGAPA1, RALGPS2, RAPGEF3, RAPGEF4, RASA3, RASGRP3, RASIP1, RB1, RBL2, RBM19, RBM23, RBM44, RBM6, RBP4, RCN3, RCVRN, RDH13, RDH5, RDM1, RECQL5, REN, REPS1, RESF1, RESP18, RETREG2, RFC4, RFNG, RFT1, RFWD3, RFX7, RGPD8, RGR, RGS14, RHBDL1, RHCE, RHD, RHOD, RHPN2, RIBC2, RIC8A, RIF1, RILPL2, RIPK1, RMDN1, RMDN2, RMI2, RNASEH2B, RNF168, ROBO3, ROPN1B, RP9, RPGRIP1L, RPH3AL, RPL12, RPL28, RPL36AL, RPL8, RPL9, RPS18, RPS23, RPS26, RPS27L, RPS28, RPS6KB1, RPS9, RPSA, RPUSD2, RPUSD3, RRM1, RRP12, RRP15, RRP7A, RSPH1, RSPH3, RSU1, RTCA, RTF2, RTL10, RWDD2B, RWDD3, S100A13, SAAL1, SAMD12, SAMD15, SAMD9L, SAMM50, SAP25, SARDH, SAT2, SAXO2, SAXO5, SBK3, SCAMP5, SCAP, SCAPER, SCG3, SCHIP1, SCIMP, SCN11A, SCN4B, SCRG1, SCRN2, SDCCAG8, SDHAF4, SEC14L6, SEC16B, SEC23B, SEC31B, SEC61A2, SEMA4D, SEMA6C, SEMA6D, SERHL2, SERPINC1, SERPINF2, SETD4, SETD6, SETD9, SETDB2, SF3A3, SF3B2, SFI1, SFMBT1, SFTPD, SFXN4, SGCA, SGF29, SGIP1, SH2B2, SH2D3A, SH2D7, SH3BGR, SH3YL1, SHC2, SHLD2, SHMT1, SHPK, SIGIRR, SIGLEC12, SIGLEC14, SIGLEC16, SIL1, SIRAL2, SIRPB1, SIRT5, SIRT6, SKIC2, SKOR1, SLAMF8, SLC1A6, SLC1A7, SLC22A3, SLC22A31, SLC25A16, SLC25A26, SLC25A27, SLC25A34, SLC25A39, SLC25A41, SLC25A51, SLC26A1, SLC27A6, SLC28A2, SLC2A14, SLC30A9, SLC35F2, SLC36A1, SLC37A1, SLC37A3, SLC39A10, SLC39A8, SLC41A3, SLC47A1, SLC5A11, SLC5A6, SLC5A9, SLC60A2, SLC66A1, SLC66A3, SLC67A1, SLC68A1, SLC6A1, SLC6A3, SLC7A14, SLC7A9, SLC9A3, SLC9C2, SLFN5, SLK, SLMAP, SMAD9, SMARCB1, SMC2, SMDT1, SMG5, SMIM19, SMIM20, SMIM8, SMLR1, SMTNL1, SMYD4, SNAP91, SNAPC1, SNF8, SNORC, SNUPN, SNX16, SNX19, SNX31, SNX32, SOHLH2, SORCS3, SP140L, SPAG1, SPATA20, SPATA3, SPATA32, SPATA7, SPATC1L, SPC25, SPECC1, SPG21, SPINK2, SPIRE2, SPMAP2L, SPMIP5, SPMIP7, SPNS3, SPOCK2, SPON1, SPPL3, SPSB2, SPTBN5, SPTSSB, SRCIN1, SRD5A3, SRP19, SRP72, SRR, SSC4D, ST14, STAP2, STAT4, STEAP2, STK33, STMN4, STMP1, STON1, STON1-GTF2A1L, STPG1, STPG3, STRN4, STX19, STX2, STXBP6, STYXL1, SULT1A1, SULT1A2, SULT1C2, SUMF2, SUOX, SUPT3H, SUPT4H1, SUPT5H, SURF1, SVBP, SVIL, SVIP, SYCE1L, SYCE3, SYNGR1, SYNGR2, SYNRG, SYPL2, SYT3, TACC3, TADA2A, TAF1B, TAF1C, TAMM41, TANGO2, TAP2, TAPBPL, TARS3, TAS2R14, TAS2R20, TAS2R31, TAS2R4, TAS2R43, TAS2R46, TAS2R5, TBC1D2, TBC1D9B, TBKBP1, TBL2, TBX6, TC2N, TCEANC2, TCF19, TCFL5, TCP1, TCP11L1, TCTN2, TDRD10, TDRD5, TDRD6, TDRKH, TEKT3, TEKTIP1, TELO2, TEN1, TES, TEX9, TFB1M, THAP5, THBS4, THEM4, THEM6, THNSL2, THOC5, THSD7A, THUMPD3, THY1, TIGD7, TIMM10, TIMM13, TIMM44, TIMP2, TIPIN, TIPRL, TLE6, TM7SF3, TMBIM1, TMC4, TMEM106A, TMEM125, TMEM128, TMEM144, TMEM150C, TMEM163, TMEM176A, TMEM204, TMEM216, TMEM220, TMEM221, TMEM230, TMEM232, TMEM244, TMEM245, TMEM25, TMEM44, TMEM45A, TMEM50B, TMEM51, TMEM63C, TMEM80, TMEM8B, TMEM9, TMPRSS5, TNFRSF11A, TNKS2, TNN, TNNI3K, TOGARAM2, TOM1L1, TOM1L2, TOMM7, TOP3B, TOX3, TP53I13, TPGS2, TPM2, TPRA1, TPSB2, TPSD1, TRAF1, TRAP1, TRAPPC12, TRAPPC4, TRDMT1, TRIB3, TRIM4, TRIM63, TRIM65, TRIM66, TRIM69, TRIM73, TRIO, TRMO, TRMT44, TRMT61B, TRPM1, TRPT1, TRPV2, TRPV3, TSFM, TSGA10, TSLP, TSNARE1, TSPAN10, TSPAN15, TSPAN9, TSPO, TSSK6, TTC12, TTC23, TTC3, TTC32, TTC4, TTF2, TTI1, TTLL1, TTLL13, TUBB6, TUBG2, TUFM, TULP1, TULP4, TUSC3, TUT4, TVP23B, TXN, TXNDC15, TXNL4A, TYW1, TYW1B, U2AF1L4, UBA6, UBAC1, UBB, UBQLNL, UBR4, UCMA, UFSP1, UFSP2, ULK4, UMAD1, UMODL1, UPK1A, UPK3A, UPK3B, UPK3BL1, UQCC3, UROS, USH1C, USP40, USP6, UTP4, UVSSA, VAMP1, VAMP2, VAMP3, VARS2, VAT1L, VCPIP1, VEZT, VILL, VMO1, VPS11, VPS13C, VPS53, VPS8, VSIG8, VSTM5, VSX1, VWA5A, VWA5B2, VWDE, VXN, WARS2, WBP1L, WBP2NL, WDR11, WDR18, WDR27, WDR41, WDR72, WDR75, WDR90, WDR93, WDSUB1, WFDC3, WFIKKN1, WFIKKN2, WNT3, XKR9, XPNPEP3, XPO4, XRCC1, XRCC2, XRRA1, XXYLT1, YBEY, YEATS4, YJU2, YPEL3, ZBTB32, ZC3H3, ZCWPW1, ZDHHC17, ZDHHC22, ZDHHC6, ZFAND2A, ZFHX3, ZFP1, ZFP57, ZFP69, ZFYVE19, ZFYVE27, ZFYVE28, ZGRF1, ZKSCAN3, ZMYND12, ZNF100, ZNF107, ZNF112, ZNF117, ZNF124, ZNF132, ZNF160, ZNF17, ZNF177, ZNF181, ZNF195, ZNF208, ZNF215, ZNF251, ZNF254, ZNF257, ZNF260, ZNF266, ZNF273, ZNF283, ZNF30, ZNF302, ZNF304, ZNF320, ZNF333, ZNF34, ZNF384, ZNF385B, ZNF391, ZNF396, ZNF417, ZNF429, ZNF436, ZNF454, ZNF471, ZNF500, ZNF501, ZNF502, ZNF506, ZNF514, ZNF519, ZNF528, ZNF534, ZNF544, ZNF550, ZNF554, ZNF558, ZNF559, ZNF561, ZNF568, ZNF575, ZNF577, ZNF578, ZNF584, ZNF586, ZNF587, ZNF589, ZNF593, ZNF600, ZNF605, ZNF615, ZNF623, ZNF660, ZNF669, ZNF670, ZNF682, ZNF708, ZNF709, ZNF713, ZNF717, ZNF718, ZNF738, ZNF749, ZNF761, ZNF780A, ZNF786, ZNF816, ZNF83, ZNF839, ZNF880, ZNF93, ZNG1A, ZNG1B, ZNHIT6, ZP1, ZP3, ZSCAN18, ZSCAN23, ZSCAN31, ZSWIM7, ZXDC

Column: 41467_2018_4398_MOESM8_ESM.xlsx-Sheet1-Unnamed_3
Caption: test correction, all for age at menopause. These results recapitulated previously observed associations in Europeans5,**7**  Supplementary Data 7
Genes (1830): A3GALT2, A4GNT, AACS, AASDH, ABCA7, ABCB4, ABCC6, ABCF2, ABHD12, ABHD4, ABLIM3, ABO, ABRACL, ACAD9, ACADVL, ACAP2, ACCS, ACOT1, ACOT13, ACOT2, ACOT4, ACOX3, ACP6, ACTMAP, ACTR8, ADA2, ADAD2, ADAM22, ADAM32, ADAMTS13, ADAMTS14, ADAMTS18, ADAT1, ADAT2, ADD3, ADHFE1, ADORA2B, ADSS1, AEN, AFG2B, AGA, AGAP4, AGAP6, AGAP9, AGER, AGR2, AHI1, AIFM2, AIFM3, AIM2, AK3, AK8, AK9, AKAP11, AKAP3, AKR1B15, AKR1C1, AKR1C3, AKR7A3, ALDH16A1, ALDH3B1, ALDH8A1, ALDH9A1, ALG8, ALLC, ALOX15, ALS2CL, AMACR, AMDHD1, AMH, AMT, ANAPC13, ANAPC4, ANGEL2, ANGPTL5, ANKK1, ANKRD18B, ANKRD35, ANKRD65, ANO5, ANXA3, ANXA5, ANXA6, AP1M1, AP3B2, AP3S2, APAF1, APBB1IP, APC2, APIP, APOBEC3G, APOL2, APOL4, APTX, AQP11, AQP4, ARHGAP1, ARHGAP8, ARHGAP9, ARHGEF19, ARHGEF35, ARHGEF39, ARHGEF7, ARL14EP, ARL16, ARL17A, ARL17B, ARMC2, ARMS2, ARPC5L, ARSA, ART3, ART5, AS3MT, ASAH2, ASAH2B, ASB4, ASB5, ASCL5, ASNSD1, ASPA, ASPH, ATAD3B, ATAD3C, ATG10, ATG7, ATIC, ATN1, ATP10D, ATP13A4, ATP23, ATP5IF1, ATP5MC1, ATP5MC2, ATP5MJ, ATP6V0E2, ATP6V1G2, ATP7B, ATXN3, ATXN7L2, AVEN, AXDND1, B4GALNT3, B4GALT7, BAG6, BAK1, BARX2, BBS2, BCL2L13, BCO2, BDH2, BEGAIN, BEND6, BEST3, BET1L, BHLHA15, BHMT, BHMT2, BIN3, BIRC3, BKGD, BLOC1S2, BLTP3A, BMPR1A, BORCS7, BORCS8, BPHL, BPI, BPIFB4, BRD3, BRICD5, BSG, BSND, BTBD16, BTN2A2, BTN3A1, BTN3A2, BTNL3, C12orf60, C14orf39, C15orf40, C17orf75, C19orf33, C19orf44, C1GALT1, C1QL3, C1QL4, C1QTNF6, C1QTNF9, C1orf159, C1orf174, C1orf50, C4A, C4BPA, C6orf15, C6orf163, CA10, CA8, CABCOCO1, CACFD1, CACNG8, CALHM2, CALHM6, CALML6, CAMLG, CAPN2, CAPN8, CAPN9, CAPRIN2, CARD11, CARD19, CARMIL3, CARS2, CASP7, CASP9, CAST, CATSPER2, CBLN1, CBLN3, CBS, CBY1, CCDC116, CCDC122, CCDC125, CCDC13, CCDC154, CCDC158, CCDC163, CCDC167, CCDC169, CCDC171, CCDC174, CCDC175, CCDC180, CCDC181, CCDC32, CCDC38, CCDC40, CCDC50, CCDC57, CCDC66, CCDC7, CCDC77, CCDC82, CCDC88B, CCHCR1, CCL24, CCNA2, CCT3, CCT8, CCZ1, CCZ1B, CD151, CD22, CD2AP, CD320, CD59, CD6, CDC16, CDC25A, CDC26, CDCA3, CDH4, CDK10, CDK20, CDK3, CDO1, CDPF1, CDRT4, CDT1, CDV3, CEACAM19, CENPM, CENPN, CENPP, CENPQ, CENPV, CEP104, CEP192, CEP290, CEP44, CEP89, CERS2, CERS5, CES1, CFAP119, CFAP251, CFAP410, CFAP43, CFAP57, CFAP70, CFAP74, CFHR3, CGGBP1, CHAF1A, CHCHD2, CHD1L, CHID1, CHKB, CHN2, CHPT1, CHRNA5, CHRNB1, CHRNE, CHST13, CHST9, CHURC1, CIAO3, CIB1, CIB2, CIBAR2, CIMIP2A, CIROZ, CKAP2, CLBA1, CLCC1, CLCNKA, CLCNKB, CLDN15, CLDN3, CLDN4, CLEC12A, CLEC18A, CLEC18C, CLIC6, CLMP, CLN5, CLUL1, CLXN, CLYBL, CNGA1, CNKSR1, CNNM1, COA6, COA8, COL24A1, COL26A1, COL28A1, COL6A1, COLEC11, COPA, COQ5, COQ8A, CORO7, COTL1, COX11, CPA5, CPE, CPLX1, CPNE1, CPQ, CPSF1, CPT1B, CPT1C, CPXM2, CPZ, CRACR2B, CRELD1, CRIPT, CRIPTO, CRISPLD1, CROCC, CRYBB2, CRYGN, CRYZ, CSGALNACT1, CSGALNACT2, CSTB, CTIF, CTSB, CTSF, CTSH, CTSK, CTSS, CTSW, CTU2, CUL7, CWC15, CWC25, CWF19L1, CYBC1, CYBRD1, CYP2A6, CYP2A7, CYP2D6, CYP2D7, CYP2E1, CYP2W1, CYP4F11, CYP4F3, CYP4V2, D2HGDH, DAAM1, DAB1, DAB2IP, DAD1, DAGLB, DBF4B, DBNDD1, DCBLD2, DCDC2, DCP2, DCT, DCXR, DDHD2, DDO, DDT, DDX11, DDX31, DDX51, DDX55, DDX59, DECR2, DENND2D, DENND4A, DFFB, DGCR2, DGCR6, DGKQ, DHFR, DHODH, DHRS1, DHRS11, DHRS4L2, DHX34, DISC1, DISP2, DKKL1, DLD, DLG5, DMTN, DMXL2, DNA2, DNAAF1, DNAAF5, DNAH11, DNAH2, DNAH5, DNAI2, DNAI4, DNAJC15, DNAJC18, DNAJC30, DNAL4, DNALI1, DNLZ, DNM1, DNMBP, DNTTIP1, DPH1, DPY19L2, DPYSL4, DRAM2, DRC2, DRC8, DRG2, DRICH1, DSCC1, DSG2, DTD1, DUS3L, DYNC2I1, DYNLT2B, DZANK1, EBF3, EBPL, ECE2, ECHDC3, ECI2, ECRG4, EEF1AKMT2, EEF1AKMT3, EEIG2, EFCAB13, EFHB, EFHD2, EGF, EIF2A, EIF2AK1, EIF2AK4, EIF5A, ELAC2, ELOVL7, ELP1, ELP2, ELP3, EMC1, EMC9, EMP2, ENDOG, ENGASE, ENOSF1, ENTPD5, ENTREP1, EPB41L4A, EPCAM, EPG5, EPHX2, ERAP1, ERAP2, ERCC1, ERCC6L2, ERMAP, ERMARD, ERP27, ERV3-1, ESPNL, ETFDH, ETHE1, ETV7, EVI5L, EXO5, EXOC2, EXOC3, EXOG, EXOSC6, EXT2, FAAP24, FABP1, FAH, FAHD1, FAM114A1, FAM131C, FAM153A, FAM184A, FAM20B, FAM221A, FAM227A, FAM227B, FAM228B, FAM229B, FAM3B, FAM47E, FAXC, FBF1, FBLL1, FBP1, FBXO27, FBXO42, FCRLB, FFAR1, FGF17, FHAD1, FIGNL1, FIS1, FITM2, FKRP, FLACC1, FLCN, FLG, FLT3, FLYWCH1, FMO3, FN3KRP, FOXD4L1, FOXP2, FOXRED1, FOXRED2, FRA10AC1, FREM1, FRRS1L, FTCD, FTCDNL1, FTO, FTSJ3, FUT2, FXYD2, G3BP2, GAA, GALNT10, GALNT6, GALNT8, GAPVD1, GAR1, GATAD1, GATC, GATD1, GBP3, GBP7, GCDH, GCK, GCLM, GCNT2, GDA, GDI2, GEMIN7, GET1, GFM1, GFPT2, GFRA2, GFRA3, GGH, GHITM, GHRL, GJB5, GJD2, GLIPR1L2, GLIS1, GLO1, GLOD4, GLRX5, GLTP, GNB1L, GNB3, GNG10, GNL3, GNLY, GNMT, GNPAT, GOLGA6L10, GOLGA6L4, GOLGA8N, GOLGA8O, GORAB, GOSR1, GP6, GPALPP1, GPATCH1, GPD1L, GPNMB, GPR108, GPR180, GPR35, GPX4, GPX7, GRAMD1A, GREM1, GRHPR, GRID1, GRIN3A, GRIN3B, GRK3, GRK4, GRWD1, GSDME, GSKIP, GSTM3, GSTM4, GSTM5, GSTO2, GSTP1, GSTT1, GSTT2, GSTT2B, GSTZ1, GTF2H4, GTF2H5, GTPBP10, GTSF1, GUCA1B, GUCA1C, GUF1, GXYLT2, H1-7, H3-3A, HAAO, HACE1, HAGH, HAPLN4, HAUS4, HBS1L, HDAC10, HEATR3, HEBP1, HEBP2, HELLS, HEPHL1, HEXB, HFE, HIBCH, HLA-A, HLA-B, HLA-C, HLA-DOB, HLA-DQA1, HLA-DQA2, HLA-DQB1, HLA-DQB2, HLA-DRB1, HLA-DRB5, HLTF, HMBS, HMG20A, HMGN4, HNRNPUL1, HPCAL4, HPR, HPX, HRAS, HRNR, HSD17B12, HSD17B13, HSD17B14, HSD17B8, HSD3B7, HSPB7, HTATIP2, HTR1F, HTR5A, HTRA1, HYAL3, ICAM3, IDNK, IFI27L2, IFNLR1, IFRD1, IFT122, IFT140, IFT38, IFT74, IGFL2, IGHMBP2, IGSF22, IGSF8, IGSF9B, IKBIP, IL17RA, IL17RC, IL17RE, IL18R1, IL21R, IL33R, IL4, IL7, IMPA2, INO80E, INPP1, INPP5B, INPP5E, INTS1, INTS8, INVS, IP6K2, IPPK, IQCB1, IQCN, IQGAP1, IQSEC3, IQUB, IRAK1BP1, IRX4, ITGB3BP, ITGB6, ITGBL1, ITIH4, ITPA, ITPR3, ITPRID1, JAKMIP3, KANSL1, KANSL2, KAT8, KCNA6, KCNK2, KCNN3, KCNN4, KCTD15, KCTD21, KDSR, KHDC1L, KHNYN, KIAA1143, KIAA1586, KIF16B, KIF25, KIF3A, KIF6, KIFC2, KLHDC4, KLHDC7A, KLHL36, KLK10, KLK6, KLKB1, KLRC1, KLRC2, KLRC4, KLRG1, KNOP1, KNSTRN, KRI1, KRT23, KRT32, KRT39, KRT40, KRTAP5-9, KYAT3, L1TD1, L3HYPDH, L3MBTL3, LACTB2, LAMC2, LAMTOR3, LARS1, LARS2, LASP1NB, LCA5L, LCN12, LDAH, LDHAL6A, LDHC, LEFTY1, LEKR1, LGALS1, LGALS3, LIAT1, LIG3, LIMD1, LIME1, LIN28B, LINS1, LIPT1, LLPH, LMF2, LNP1, LONP1, LOXL1, LPIN1, LPIN3, LRCOL1, LRGUK, LRIT3, LRMDA, LRP2BP, LRPAP1, LRPPRC, LRRC19, LRRC2, LRRC23, LRRC27, LRRC28, LRRC37A, LRRC37A2, LRRC43, LRRC46, LRRC56, LRRC57, LRRC61, LRRIQ3, LRWD1, LSG1, LSM7, LSMEM1, LSS, LTB4R, LTBR, LTF, LY6G5B, LY6G5C, LY6H, LYNX1, LYRM2, LYSMD4, LZTR1, MADD, MAEA, MAEL, MAG, MAN2B2, MAN2C1, MAP1LC3A, MAP2K5, MAP3K10, MAP3K11, MAP3K21, MAP3K4, MAP9, MAPDA, MAPK12, MAPK13, MARK3, MARK4, MARVELD1, MASTL, MBLAC1, MC1R, MCC, MCCC2, MCF2L2, MCFD2, MCM3AP, MCM8, MCOLN2, MCOLN3, MCUR1, MDGA1, MDH1B, MED24, MED28, MED31, MEIOB, MET, METTL18, METTL26, METTL27, METTL2B, MGAM, MGMT, MGRN1, MGST2, MGST3, MICA, MIDEAS, MIF, MKNK1, MKRN2, MLC1, MLKL, MLST8, MMP16, MMP23B, MMP24OS, MMUT, MORN1, MORN4, MPHOSPH6, MPPE1, MPZL3, MRAP2, MRC1, MRE11, MRI1, MRM1, MRM2, MRNIP, MROH2B, MROH6, MROH7, MRPL14, MRPL18, MRPL19, MRPL20, MRPL21, MRPL34, MRPL39, MRPL43, MRPL48, MRPL51, MRPL54, MRPS10, MRPS21, MRPS7, MRS2, MS4A14, MS4A15, MS4A8, MSH3, MSH4, MSLN, MT1E, MTG1, MTHFD1, MTHFSD, MTMR3, MTNAP1, MTRF1L, MUC20, MUC4, MVB12A, MXD3, MXRA7, MYADML2, MYH3, MYL5, MYLK4, MYO15A, MYO5C, MYOM2, MYRFL, NAA38, NAA60, NAAA, NAALAD2, NADSYN1, NAGA, NALCN, NAPG, NAPRT, NARF, NARS2, NAXE, NBPF3, NCKIPSD, NCLN, NDE1, NDUFA10, NDUFA3, NDUFAF6, NDUFC2, NDUFS5, NDUFV1, NDUFV3, NEIL2, NEK1, NEK5, NELFB, NFX1, NINJ1, NIPAL1, NIPSNAP3A, NIT2, NKAIN1, NKAIN4, NKD2, NKX2-5, NLRC3, NLRP2, NME1, NME1-NME2, NME4, NME7, NMRAL1, NMRK1, NMT1, NOB1, NOC3L, NOL6, NOS2, NOTUM, NPFFR1, NPHP3, NPIPA1, NPIPA5, NPIPB7, NPIPB8, NPLOC4, NPRL3, NQO2, NRG4, NSA2, NSFL1C, NSUN2, NSUN6, NSUN7, NT5C3A, NT5C3B, NT5DC3, NTAQ1, NTPCR, NTRK3, NUCB2, NUDCD3, NUDT13, NUDT14, NUDT18, NUDT2, NUDT7, NUP107, NUP42, NUP43, NUP54, NUP85, NUPR2, NUSAP1, NUTM2B, NUTM2E, NWD2, OAZ3, OBP2A, OCEL1, ODAD1, ODF2L, OGFOD3, OGFR, OLFM2, OMA1, OR13C5, OR2AE1, OR2B8, OR2L13, OR2L2, OR2L3, OR51E1, OR52N2, OR52N4, OR5K2, OR7D2, ORMDL1, ORMDL3, OSBPL7, OSCP1, OSGEP, OTUD3, OVGP1, P2RX6, P3H3, P4HTM, PAAF1, PACC1, PAQR6, PARP2, PASK, PAX8, PCBP3, PCDHA10, PCDHA2, PCDHA9, PCDHB10, PCDHB11, PCDHB12, PCDHB16, PCDHB2, PCDHB8, PCDHB9, PCGF3, PCM1, PCMTD2, PCNX1, PCP2, PCSK4, PCYOX1L, PDCD5, PDCD6IP, PDE2A, PDHB, PDHX, PDK2, PDPK1, PDZD7, PDZD8, PEAK1, PEBP4, PEPD, PEX5, PEX6, PEX7, PGAP3, PGAP6, PGGHG, PGM2, PGP, PHACTR1, PHACTR4, PHLDB3, PHYHD1, PI4KA, PIGB, PIGN, PIGP, PIGX, PIGZ, PIK3AP1, PILRA, PILRB, PITRM1, PIWIL1, PIWIL2, PLA2G4C, PLA2G6, PLAAT3, PLD2, PLD5, PLEC, PLEKHA1, PLEKHA7, PLGRKT, PLPP2, PLPP7, PLSCR2, PM20D1, PMS2, PNLDC1, PNMA8A, PNPLA2, PNPLA7, PNPLA8, PNPO, PNRC2, POFUT3, POFUT4, POGLUT3, POLA2, POLDIP2, POLI, POLM, POLR1B, POLR1D, POLR1F, POLR1H, POLR2E, POLR2J2, POMT1, POMT2, POMZP3, PON1, PON3, POPDC2, POU2F3, POU5F1, PPA1, PPA2, PPCDC, PPFIA1, PPFIA3, PPIE, PPIL2, PPIL3, PPM1A, PPM1M, PPP2R5E, PPP3CC, PPWD1, PRDM5, PRELID3A, PRH2, PRICKLE4, PRKD2, PRMT7, PROCA1, PROSER3, PROZ, PRPF4, PRPH2, PRPSAP1, PRPSAP2, PRR12, PRR4, PRSS16, PRSS33, PRSS37, PRSS51, PSMB7, PSMB8, PSMC5, PSMD13, PSMF1, PSMG2, PSMG4, PSORS1C1, PSORS1C2, PSPH, PSRC1, PTGDR, PTGDS, PTGR1, PTGR2, PTPRCAP, PYCR1, PYROXD1, PYROXD2, QPRT, QRICH1, QRSL1, QTGAL, RAB15, RAB24, RAB29, RAB40C, RAB6C, RAD17, RAD51C, RALGAPA1, RALGPS2, RAPGEF3, RASA3, RASIP1, RB1, RBL2, RBM19, RBM23, RBM6, RBP4, RCN3, RCVRN, RDH13, RDH5, RDM1, RECQL5, REN, REPS1, RESF1, RESP18, RFC4, RFNG, RFT1, RFWD3, RFX7, RGPD8, RGR, RGS14, RHBDL1, RHCE, RHD, RHOD, RHPN2, RIBC2, RIC8A, RILPL2, RIPK1, RMDN1, RMI2, RNASEH2B, RNF168, ROBO3, ROPN1B, RP9, RPGRIP1L, RPH3AL, RPL12, RPL28, RPL36AL, RPL8, RPL9, RPS18, RPS23, RPS26, RPS27L, RPS28, RPS6KB1, RPS9, RPSA, RPUSD2, RPUSD3, RRM1, RRP12, RRP15, RRP7A, RSPH1, RSPH3, RSU1, RTCA, RTF2, RTL10, RWDD2B, RWDD3, S100A13, SAAL1, SAMD12, SAMD15, SAMD9L, SAMM50, SAP25, SARDH, SAT2, SAXO2, SAXO5, SBK3, SCAMP5, SCAP, SCAPER, SCG3, SCHIP1, SCIMP, SCN11A, SCN4B, SCRG1, SCRN2, SDCCAG8, SDHAF4, SEC14L6, SEC16B, SEC23B, SEC31B, SEC61A2, SEMA4D, SEMA6C, SEMA6D, SERHL2, SERPINC1, SERPINF2, SETD4, SETD6, SETD9, SETDB2, SF3A3, SF3B2, SFI1, SFMBT1, SFTPD, SFXN4, SGCA, SGF29, SGIP1, SH2B2, SH2D3A, SH2D7, SH3BGR, SHC2, SHLD2, SHMT1, SHPK, SIGIRR, SIGLEC12, SIGLEC14, SIGLEC16, SIL1, SIRAL2, SIRPB1, SIRT5, SIRT6, SKIC2, SKOR1, SLAMF8, SLC1A6, SLC1A7, SLC22A3, SLC22A31, SLC25A16, SLC25A26, SLC25A27, SLC25A34, SLC25A39, SLC25A41, SLC25A51, SLC26A1, SLC27A6, SLC28A2, SLC2A14, SLC30A9, SLC35F2, SLC36A1, SLC37A1, SLC37A3, SLC39A8, SLC41A3, SLC47A1, SLC5A11, SLC5A9, SLC60A2, SLC66A1, SLC67A1, SLC68A1, SLC6A1, SLC6A3, SLC7A14, SLC7A9, SLC9A3, SLC9C2, SLFN5, SLK, SLMAP, SMAD9, SMARCB1, SMC2, SMDT1, SMG5, SMIM19, SMIM20, SMIM8, SMLR1, SMTNL1, SMYD4, SNAP91, SNAPC1, SNF8, SNORC, SNUPN, SNX16, SNX19, SNX31, SNX32, SOHLH2, SORCS3, SPAG1, SPATA20, SPATA3, SPATA32, SPATA7, SPATC1L, SPECC1, SPG21, SPINK2, SPIRE2, SPMAP2L, SPMIP5, SPMIP7, SPNS3, SPOCK2, SPON1, SPPL3, SPSB2, SPTBN5, SPTSSB, SRCIN1, SRD5A3, SRP19, SRP72, SRR, SSC4D, ST14, STAP2, STEAP2, STK33, STMN4, STMP1, STON1, STPG1, STPG3, STRN4, STX19, STX2, STXBP6, STYXL1, SULT1A1, SULT1A2, SULT1C2, SUMF2, SUOX, SUPT3H, SUPT4H1, SUPT5H, SURF1, SVBP, SVIL, SVIP, SYCE1L, SYCE3, SYNGR1, SYNGR2, SYNRG, SYPL2, SYT3, TACC3, TADA2A, TAF1C, TAMM41, TANGO2, TAP2, TAPBPL, TARS3, TAS2R14, TAS2R20, TAS2R31, TAS2R4, TAS2R43, TAS2R46, TAS2R5, TBC1D2, TBC1D9B, TBKBP1, TBL2, TBX6, TC2N, TCEANC2, TCF19, TCFL5, TCP1, TCP11L1, TCTN2, TDRD10, TDRD5, TDRD6, TDRKH, TEKT3, TEKTIP1, TELO2, TEN1, TES, TEX9, TFB1M, THAP5, THBS4, THEM4, THEM6, THNSL2, THOC5, THSD7A, THUMPD3, THY1, TIGD7, TIMM10, TIMM13, TIMM44, TIMP2, TIPIN, TIPRL, TLE6, TM7SF3, TMC4, TMEM106A, TMEM125, TMEM128, TMEM144, TMEM150C, TMEM176A, TMEM204, TMEM216, TMEM220, TMEM221, TMEM230, TMEM232, TMEM244, TMEM245, TMEM25, TMEM44, TMEM45A, TMEM50B, TMEM51, TMEM63C, TMEM80, TMEM8B, TMEM9, TMPRSS5, TNFRSF11A, TNKS2, TNN, TNNI3K, TOM1L1, TOM1L2, TOMM7, TOP3B, TOX3, TP53I13, TPGS2, TPM2, TPRA1, TPSB2, TPSD1, TRAF1, TRAP1, TRAPPC4, TRDMT1, TRIB3, TRIM4, TRIM63, TRIM65, TRIM66, TRIM69, TRIM73, TRIO, TRMO, TRMT44, TRPM1, TRPT1, TRPV2, TRPV3, TSFM, TSGA10, TSLP, TSNARE1, TSPAN10, TSPAN15, TSPAN9, TSPO, TSSK6, TTC12, TTC23, TTC3, TTC32, TTC4, TTF2, TTI1, TTLL1, TTLL13, TUBB6, TUBG2, TUFM, TULP1, TULP4, TUSC3, TUT4, TVP23B, TXN, TXNDC15, TXNL4A, TYW1, TYW1B, U2AF1L4, UBA6, UBAC1, UBB, UBQLNL, UBR4, UCMA, UFSP1, UFSP2, ULK4, UMAD1, UMODL1, UPK1A, UPK3A, UPK3B, UPK3BL1, UQCC3, UROS, USH1C, USP6, UTP4, UVSSA, VAMP1, VAMP2, VAMP3, VARS2, VAT1L, VCPIP1, VEZT, VILL, VMO1, VPS11, VPS13C, VPS53, VPS8, VSIG8, VSTM5, VSX1, VWA5A, VWA5B2, VWDE, VXN, WARS2, WBP1L, WBP2NL, WDR11, WDR18, WDR27, WDR41, WDR72, WDR90, WDR93, WDSUB1, WFDC3, WFIKKN1, WFIKKN2, WNT3, XKR9, XPNPEP3, XPO4, XRCC1, XRCC2, XRRA1, XXYLT1, YBEY, YEATS4, YJU2, YPEL3, ZBTB32, ZC3H3, ZCWPW1, ZDHHC17, ZDHHC22, ZDHHC6, ZFAND2A, ZFHX3, ZFP1, ZFP57, ZFP69, ZFYVE19, ZFYVE27, ZFYVE28, ZGRF1, ZKSCAN3, ZMYND12, ZNF100, ZNF107, ZNF112, ZNF117, ZNF124, ZNF132, ZNF160, ZNF17, ZNF177, ZNF181, ZNF195, ZNF208, ZNF215, ZNF251, ZNF254, ZNF257, ZNF260, ZNF266, ZNF273, ZNF283, ZNF30, ZNF302, ZNF304, ZNF320, ZNF333, ZNF34, ZNF384, ZNF391, ZNF396, ZNF417, ZNF429, ZNF436, ZNF454, ZNF471, ZNF500, ZNF501, ZNF502, ZNF506, ZNF519, ZNF528, ZNF534, ZNF544, ZNF550, ZNF554, ZNF558, ZNF559, ZNF561, ZNF568, ZNF575, ZNF577, ZNF578, ZNF584, ZNF586, ZNF587, ZNF589, ZNF593, ZNF600, ZNF605, ZNF615, ZNF623, ZNF660, ZNF669, ZNF670, ZNF682, ZNF708, ZNF709, ZNF713, ZNF717, ZNF718, ZNF738, ZNF749, ZNF761, ZNF780A, ZNF786, ZNF816, ZNF83, ZNF839, ZNF880, ZNF93, ZNG1A, ZNHIT6, ZP1, ZP3, ZSCAN18, ZSCAN23, ZSCAN31, ZSWIM7, ZXDC
